Paper: PMC12866977
Source: Rummagene, which extracts columns of genes from supplementary tables. Genes are given as human symbols even where the study used another organism, and not in the table's order.

Column: v1.xml-Table_1-Gene
Genes (6): AURKA, CBX2, CBX4, CBX6, CBX7, CBX8
